Paper: PMC9983316
Source: Rummagene, which extracts columns of genes from supplementary tables. Genes are given as human symbols even where the study used another organism, and not in the table's order.

Column: JCMM-27-650-s001.docx-0-Gene
Caption: to that of human GAPDH. The primers used for RT‐qPCR are described in Table **S1**  AppendixS1  Click here for additional data file
Genes (6): RUNX2, DLX5, PPM1A, BGLAP, FOXO1, GAPDH
